Source: Rummagene, which extracts columns of genes from supplementary tables. Genes are given as human symbols even where the study used another organism, and not in the table's order.

Genes (1971): ABAT, ABCA1, ABCB4, ABCC3, ABCC4, ABCC5, ABHD17C, ABO, ABRAXAS1, ABTB2, ACHE, ACKR1, ACKR3, ACOX1, ACP3, ACSL1, ACSL6, ACSM3, ACSS3, ACTA2, ACTG1, ACTN4, ACTR3C, ACTR6, ACVR1C, ACVR2B, ACVRL1, ADA, ADAM12, ADAM15, ADAM20, ADAM23, ADAM28, ADAM9, ADAMTS1, ADAMTS5, ADAMTS6, ADCY10, ADCY3, ADGRA2, ADGRE3, ADGRE5, ADGRG3, ADISSP, ADM, ADORA2A, ADORA3, ADPRH, ADTRP, AEBP1, AFAP1, AGA, AGMAT, AGRN, AGTRAP, AHRR, AHSP, AIFM2, AJAP1, AK6, AKAP12, AKR1C1, AKR1C3, AKR1E2, ALDH16A1, ALDH1A1, ALDH2, ALDH7A1, ALG14, ALG1L2, ALOX15, ALOX5AP, ALPL, AMACR, AMDHD1, AMN, AMPD3, AMZ1, ANAPC10, ANGPT1, ANK1, ANK3, ANKDD1A, ANKK1, ANKRD16, ANKRD18A, ANKRD22, ANKRD34B, ANKRD36, ANKRD36B, ANKRD55, ANKRD9, ANXA1, ANXA4, AOC1, AP1S3, APOBEC3B, AQP10, AR, ARG1, ARHGAP11A, ARHGAP22, ARHGAP29, ARHGAP31, ARHGEF37, ARK2C, ARL15, ARL17A, ARL17B, ARMC3, ARMH2, ARPP21, ARRDC1, ARRDC4, ARRDC5, ARSD, ARSJ, ARSK, ARVCF, ASAH2, ASAH2B, ASCC2, ASF1B, ASGR2, ASNSD1, ATAD5, ATG10, ATL1, ATOSB, ATP13A4, ATP23, ATP5MJ, ATP6V1A, ATP6V1G1, ATP7B, ATP8A2, ATP9A, B2M, B3GALNT2, B3GALT2, B3GAT1, B3GNT8, B4GALNT3, B4GALT3, B4GALT5, B4GALT6, BAIAP2, BAIAP3, BARD1, BASP1, BATF3, BBS12, BCAM, BCAT1, BCL2A1, BCL2L1, BCR, BDH2, BEND2, BEX2, BHLHE40, BHLHE41, BLOC1S2, BLVRB, BMAL2, BMP2, BMPR1A, BNC2, BOK, BPI, BRICD5, BRIP1, BSG, BSPRY, BTNL3, BTNL8, BTNL9, C10orf105, C12orf57, C12orf60, C12orf75, C14orf132, C16orf54, C17orf67, C17orf75, C1D, C1QA, C1QTNF3, C1orf122, C1orf159, C21orf91, C3, C3AR1, C4BPA, C4orf50, C9orf72, CA13, CA2, CA8, CACHD1, CACNA1A, CACNA1H, CACNA1I, CACNB3, CACNG6, CADM1, CALCOCO2, CALCRL, CALD1, CALM3, CAMK1D, CAMKK1, CAPN1, CAPN12, CAPN15, CAPS2, CARM1, CARMIL1, CARNS1, CASP3, CAVIN3, CBR3, CC2D2A, CCDC122, CCDC144A, CCDC163, CCDC167, CCDC180, CCDC24, CCDC28A, CCDC50, CCDC7, CCDC9B, CCHCR1, CCL3, CCL3L3, CCL4, CCL4L2, CCN2, CCN3, CCNB1, CCND1, CCR1, CCR10, CCR2, CCR3, CCR7, CCRL2, CCS, CCZ1, CD101, CD109, CD14, CD151, CD160, CD163, CD1A, CD1C, CD1D, CD200, CD248, CD300H, CD300LD, CD36, CD37, CD69, CD70, CD72, CD79B, CD80, CD82, CD83, CD8B2, CD93, CDADC1, CDC34, CDC42EP1, CDC42EP4, CDC50B, CDCA2, CDCP1, CDH1, CDH2, CDKN1A, CDKN1C, CDKN2B, CDO1, CEBPB, CEBPD, CELSR3, CENPE, CENPF, CENPI, CENPP, CENPQ, CENPU, CEP112, CEP170B, CERCAM, CFAP161, CFAP45, CFD, CFH, CFP, CHCHD10, CHCHD5, CHD1L, CHEK1, CHI3L2, CHIT1, CHKB, CHL1, CHLSN, CHMP5, CHN1, CHPT1, CHST13, CHST15, CHST7, CIDEB, CKAP2L, CKAP4, CLCN4, CLDN23, CLDN5, CLDN7, CLEC10A, CLEC12A, CLEC12B, CLEC1B, CLEC2B, CLEC4C, CLEC4D, CLEC4F, CLEC5A, CLEC9A, CLIC4, CLMB, CLN6, CLSTN3, CLYBL, CMBL, CMKLR1, CMPK2, CNIH3, CNKSR3, CNR1, CNTNAP1, CNTNAP2, CNTNAP3B, CNTNAP3C, COBLL1, COL13A1, COL18A1, COL19A1, COL4A3, COL4A4, COL5A3, COL6A1, COL6A2, COL6A3, COL8A2, COL9A2, COLGALT2, COLQ, COMMD6, COMMD7, COMMD8, COQ8A, CORIN, CORO6, COX14, COX7B, COX7C, COXFA4, CPA3, CPA5, CPAMD8, CPD, CPEB2, CPNE4, CPNE5, CR1, CRACDL, CRELD2, CRIM1, CRIP2, CRIP3, CRISP3, CRISPLD2, CRYBG2, CRYGN, CSF2RB, CSGALNACT1, CSMD1, CSNK1G3, CSRNP1, CST3, CSTA, CSTB, CTH, CTLA4, CTSB, CTSE, CTSH, CTSK, CUEDC1, CUX2, CXCL10, CXCL16, CXCL5, CXCL8, CXCR6, CXXC5, CYB561, CYP27A1, CYP4F12, CYP4V2, DAAM2, DACT1, DAPK1, DAPK3, DBNDD1, DCHS1, DCLK2, DCT, DDO, DDR1, DDTL, DDX11, DDX3Y, DDX60L, DEFA3, DENND5B, DEPDC1B, DGAT2, DGCR2, DGKQ, DHRS12, DHX32, DIP2A, DIP2C, DISC1, DKK3, DLAT, DLG5, DMD, DMXL2, DNAAF11, DNAH10, DNAH17, DNAH8, DNAJA1, DNAJA4, DNAJB4, DNAJB5, DNAJC15, DNAJC28, DNAJC5, DOK4, DOK7, DPCD, DPY30, DQX1, DRAXIN, DRC9, DRICH1, DSC2, DSEL, DSP, DTHD1, DTX1, DTX4, DUSP14, DUSP2, DUSP5, DUSP8, DUT, DYNC1LI1, DYNLT3, DYRK3, DZIP3, E2F2, EBF1, EBPL, ECE1, ECHDC3, EEF1AKMT1, EEF1AKMT3, EFCAB13, EFCAB7, EFEMP2, EFNA5, EFNB1, EGR1, EGR3, EHD1, EHD4, EHHADH, EIF1AX, EIF1AY, EIF2AK1, EIF2S3, EIF4EBP1, EMID1, EMILIN1, EML6, EMP1, ENAH, ENO1, ENOSF1, ENPP3, EOMES, EPAS1, EPB41L4A, EPHA1, EPHA2, EPHB2, EPHB4, EPHX4, EPPK1, EPS8L2, ERAP2, ERBB2, ERCC6L, EREG, ERGIC1, ERH, ERICH1, ERMAP, ERO1A, ERV3-1, ESAM, ESPN, ESPNL, ESR1, ETS2, ETV7, EVA1B, EVI2A, EVI5L, EVPL, F12, F2RL1, FAAH, FAAH2, FAAP24, FADS2, FAM111B, FAM114A1, FAM117A, FAM124B, FAM131B, FAM153A, FAM167A, FAM184A, FAM20C, FAM221A, FAM229B, FAM24B, FAM3D, FAM89A, FAN1, FAR2, FAT1, FAT4, FAXDC2, FBLN2, FBLN5, FBLN7, FBN1, FBP1, FBXL16, FBXO9, FCAR, FCER1A, FCER2, FCGBP, FCGR1A, FCGR2B, FCRL2, FCRL6, FCRLA, FEM1C, FES, FFAR2, FFAR3, FGF9, FGFR1, FGFR2, FGFRL1, FGGY, FGR, FHAD1, FHIP1A, FHIT, FHL3, FIS1, FKBP5, FKBP8, FKBP9, FLNA, FLNB, FLOT1, FLT1, FLT3, FLT4, FLVCR2, FLYWCH1, FMN1, FOLR2, FOLR3, FOXJ1, FPR1, FPR2, FPR3, FRMD3, FRRS1, FSCN1, FSD1, FSIP2, FUT7, FXYD2, FXYD6, FZD5, G0S2, GAA, GALNT14, GALNT5, GALNT8, GAMT, GAPDH, GAPT, GAS2L1, GAS6, GAS7, GATA1, GATA2, GATM, GBP5, GBP6, GBP7, GCAT, GCOM1, GCSAML, GDF7, GDPD5, GET1, GFOD2, GFPT2, GGA1, GGT1, GGTA1, GHRL, GIMAP4, GIPC3, GJB6, GJC2, GLB1L2, GLCCI1, GLDC, GLIPR1, GLIPR1L2, GLIS3, GLRA3, GLRX, GLRX5, GNA12, GNA15, GNAL, GNB2, GNG10, GNLY, GOLGA6L9, GOLGA8B, GOLGA8N, GOLGA8S, GOLM1, GON7, GPAT2, GPATCH11, GPM6A, GPR146, GPR15, GPR157, GPR162, GPR19, GPR20, GPR27, GPR34, GPR55, GPR65, GPR75, GPR82, GPR84, GPT2, GRAMD1C, GRB10, GRHL1, GRIK4, GRINA, GRN, GSDMA, GSKIP, GSTM1, GSTM3, GSTP1, GTF2H2, GTSE1, GUCD1, GUCY1A1, GUCY1B1, GUCY2D, GYPE, GZMA, GZMH, GZMK, GZMM, H1-0, H1-4, H2AC25, H2AC4, H2BC26, H2BC4, H3C8, H4C1, H4C11, H4C13, H4C2, H4C3, HACL2, HAGH, HAUS1, HAVCR1, HBEGF, HCAR3, HDAC10, HDC, HDGF, HDGFL2, HDX, HEATR3, HEATR6, HEPACAM2, HEPH, HES4, HEY1, HHAT, HIC1, HIGD1A, HILPDA, HINT1, HIP1, HLA-C, HLA-DQA1, HLA-DQA2, HLA-DQB1, HLA-DQB2, HLA-DRB1, HLA-DRB5, HLA-G, HMBS, HMOX1, HORMAD1, HOXB3, HOXB4, HP, HPGD, HPRT1, HRK, HSF5, HSP90AA1, HSPA1A, HSPA1B, HSPE1, HSPG2, HTRA1, HTRA4, HYAL2, HYOU1, ICAM1, IDO1, IER3, IER5L, IFITM3, IFNLR1, IFT140, IFT70B, IGF2BP2, IGFBP2, IGFBP3, IGLL5, IGSF11, IKBIP, IL12RB2, IL13RA1, IL17RE, IL18RAP, IL1B, IL1R1, IL1R2, IL1RAP, IL1RN, IL23R, IL31RA, IL32, IL33R, IL3RA, IL5RA, IL9R, IMPA2, ING2, INHBB, INPP4B, IQCE, IQSEC3, IRAG1, IRAK1BP1, IRAK2, IRF6, IRF8, ISM1, ISOC1, ISOC2, ISYNA1, ITGA1, ITGA3, ITGA9, ITGAD, ITGAM, ITGB2, ITGB3, ITGB4, ITGB8, ITLN1, ITM2C, ITPA, ITSN1, JADE3, JAKMIP1, JAKMIP3, JAM3, JHY, JOSD2, JUN, JUNB, JUP, KANK1, KANSL1, KAZN, KBTBD3, KCNC4, KCNE1, KCNE5, KCNG1, KCNH2, KCNH8, KCNIP2, KCNK10, KCNK17, KCNMB4, KCNN4, KDM5C, KDM5D, KDM6A, KIAA0319, KIAA0513, KIAA1586, KIAA2013, KIF11, KIF15, KIF16B, KIF18A, KIF19, KIF4A, KIR2DL3, KIR2DL4, KIR2DS4, KIR3DL2, KIT, KLC3, KLF1, KLHDC7A, KLHDC7B, KLHDC8B, KLHL25, KLHL33, KLRB1, KLRC1, KLRC2, KLRC3, KLRC4, KLRF1, KLRK1, KMT5C, KNDC1, KNL1, KRABD2, KREMEN1, KRT1, KRT5, KRT72, KRT73, KRT8, KYNU, LACTB2, LAIR2, LAMA2, LAMC3, LAP3, LASP1NB, LCN10, LDB2, LDLR, LEAP2, LEKR1, LEP, LEPR, LFNG, LGALS1, LGALS2, LGALS9, LGALS9C, LGMN, LILRA4, LILRA5, LILRA6, LILRB2, LILRB4, LIMS2, LIN7A, LINGO4, LIPC, LIPN, LMNA, LMOD1, LOC102723475, LOC102724428, LOC102724594, LOC122455342, LOC122539214, LONRF2, LPAR1, LPAR3, LPAR6, LPL, LRFN2, LRG1, LRGUK, LRMDA, LRP3, LRP5, LRP6, LRRC23, LRRC25, LRRC37A, LRRC37A3, LRRC7, LRRC75A, LRRCC1, LRRN1, LRRN3, LSP1, LSS, LTA4H, LTB4R, LTBP2, LTF, LTK, LY96, LYNX1, LYPD2, LYVE1, MACC1, MACROD2, MADCAM1, MAEA, MAF, MANEA, MAP10, MAP1A, MAP1LC3A, MAP2, MAP2K3, MAP3K10, MAP3K13, MAP3K20, MAP3K6, MAP3K7CL, MAP7D2, MAPDA, MAPRE3, MARCHF2, MARCHF8, MARCKS, MASTL, MCC, MCEMP1, MCRIP2, MDGA1, MDM2, MERTK, METRN, METTL27, MFN2, MFSD2A, MFSD2B, MGAM, MGAM2, MGAT3, MGMT, MICA, MICAL3, MICU3, MID2, MILR1, MINAR1, MKI67, MKNK1, MKRN1, MKRN3, MLC1, MMD, MME, MMEL1, MMP14, MMP25, MMP28, MMP8, MMP9, MOK, MON1B, MOXD1, MPC1, MPIG6B, MPZ, MPZL2, MPZL3, MRC1, MRC2, MRM1, MRPL22, MRPL47, MRPL50, MRPL54, MRPS21, MRPS6, MS4A14, MS4A2, MS4A3, MS4A7, MSR1, MSRB3, MT2A, MTCL1, MTHFR, MTLN, MTNAP1, MTRF1L, MUL1, MVB12B, MX1, MXRA7, MXRA8, MYADM, MYB, MYBBP1A, MYCL, MYH9, MYL4, MYL9, MYO10, MYO16, MYO1B, MYO1D, MYO1E, MYO3B, MYO5C, MYO6, MYO7A, MYO7B, MYOM1, MYOM2, MYZAP, MZB1, N4BP3, NAAA, NAALADL1, NAPSA, NAT14, NATD1, NAV3, NBEA, NBPF1, NBPF26, NBPF3, NBPF8, NCAPG, NCF1, NDN, NDST1, NDUFA5, NDUFAF4, NDUFB3, NDUFS4, NEB, NECAB2, NECTIN2, NEDD4L, NEGR1, NEK3, NEK6, NEO1, NETO1, NFE2L3, NFIB, NFIX, NFKB2, NFKBIA, NFXL1, NFYB, NHS, NHSL3, NIBAN2, NINJ2, NINL, NIPAL1, NIPSNAP3A, NKX3-1, NLGN4Y, NLRP2, NLRP3, NLRP6, NLRP7, NME3, NMRK1, NOC4L, NOD2, NOL3, NOTCH2NLA, NOTCH4, NPAS2, NPDC1, NPIPA5, NPIPB12, NPIPB13, NPIPB15, NPIPB2, NPIPB5, NPR3, NPTXR, NQO2, NR2F6, NRBP2, NRCAM, NRIP3, NRN1, NRP1, NRXN1, NRXN3, NSG1, NSMF, NSUN7, NT5C3B, NT5DC3, NT5E, NTPCR, NTRK1, NUAK1, NUDT12, NUDT6, NUDT7, NUF2, NUGGC, OLFM1, OLFM4, OLIG1, OLIG2, OPLAH, OR2AK2, OR2I1, OR2L2, OR2L5, OR2L8, OR2W3, ORM1, OSBP2, OSBPL10, OSBPL1A, OSBPL5, OSBPL6, OVGP1, P2RX5, P2RY11, P2RY2, PADI2, PALLD, PAM, PAM16, PANK1, PAQR6, PARD3B, PAX8, PCBP3, PCDH1, PCDH9, PCDHGA10, PCDHGA11, PCDHGA5, PCDHGA6, PCDHGA7, PCDHGB4, PCDHGB6, PCGF3, PCGF6, PCMTD1, PCSK1N, PDCD1, PDE8B, PDE9A, PDGFC, PDGFRB, PDIA5, PDK4, PDLIM1, PDPR, PDZK1IP1, PEG10, PELI3, PERP, PEX6, PF4V1, PFAS, PFDN5, PGAM1, PGAP6, PGD, PGM2L1, PGM5, PHACTR1, PHACTR4, PHF24, PHLDB2, PHLDB3, PI16, PIAS3, PICK1, PIGC, PIGK, PIK3AP1, PIK3R3, PIM3, PITHD1, PIWIL4, PKD1L1, PKIG, PLA2G4C, PLA2G7, PLAG1, PLAU, PLB1, PLCH1, PLCXD1, PLD2, PLD3, PLD4, PLEC, PLEKHA6, PLEKHG5, PLEKHG7, PLEKHH2, PLGLB1, PLGLB2, PLIN4, PLIN5, PLK3, PLOD1, PLOD2, PLPP3, PLS1, PLVAP, PLXNA4, PLXND1, PM20D1, PMAIP1, PMFBP1, PNMA3, PNPLA1, PNPLA4, POC5, PODN, POLE2, POLR1D, POLR2G, POLR2K, POLR3K, POMC, POR, POU2AF1, PPARGC1A, PPBP, PPDPF, PPFIA3, PPFIA4, PPFIBP1, PPIP5K2, PPM1F, PPM1H, PPM1J, PPM1N, PPP1R9A, PPP2R3A, PPP2R3C, PPP4R4, PRCD, PRDM5, PRDX5, PRDX6, PRELID2, PREX1, PRICKLE2, PRKAB2, PRKAR1B, PRKG1, PRKX, PRLR, PROCR, PROK2, PROS1, PROSER2, PRR29, PRSS21, PRSS23, PRSS33, PRSS53, PRSS57, PRUNE2, PRXL2A, PRXL2B, PSD4, PSRC1, PTAFR, PTCRA, PTGDR, PTGDR2, PTGDS, PTGER3, PTGES3, PTGIR, PTGR2, PTGS2, PTPN13, PTPRF, PTPRG, PTPRM, PTPRN2, PTPRS, PUDP, PVALB, PVR, PXDN, QRICH2, QTGAL, RAB11FIP1, RAB11FIP5, RAB20, RAB34, RAB36, RAD51AP1, RAD51C, RAMP1, RANBP10, RAP1GAP, RARA, RASSF6, RBAK, RBFA, RBM11, RBM38, RBM44, RBPMS2, RCN1, RCN2, RCSD1, REELD1, REEP1, REEP6, RELB, RELL1, RESF1, RETN, RFK, RGPD2, RGPD8, RGS1, RGS10, RGS9, RHAG, RHBDD2, RHBDD3, RHD, RHEX, RHOB, RHOBTB1, RHOBTB3, RHOC, RILP, RIMS3, RNASE2, RNASE3, RNF11, RNF141, RNF150, RNF152, RNF175, RNF182, RNF212, RNF217, RNPEP, ROBO1, ROR1, RORC, RPH3A, RPL10, RPL13, RPL23, RPL26, RPL27, RPL31, RPL35, RPL39, RPL41, RPL7, RPL9, RPP21, RPP25, RPS10, RPS15A, RPS17, RPS24, RPS27, RPS28, RPS29, RPS3A, RPS4X, RPS4Y1, RPS6KA2, RPS7, RRM2, RRP12, RRS1, RSL24D1, RSPH14, RSPH3, RTKN2, RTL8A, RTN1, RTN2, RUBCNL, RUNDC3A, RUNDC3B, RUSC2, RYR3, S100A10, S100A12, S100B, S100P, S1PR3, SACK1D, SACK1F, SACK1G, SALL2, SAMD10, SAMD12, SAPCD2, SARDH, SASH1, SAT1, SCAMP5, SCARA5, SCARB1, SCARF1, SCCPDH, SCGB3A1, SCIMP, SCN3A, SCN7A, SCN8A, SCN9A, SCOC, SCUBE3, SDC2, SDC4, SDK1, SDK2, SEC31B, SECTM1, SELENOK, SEMA3A, SEMA3C, SEMA3G, SEMA6B, SEMA7A, SEMG1, SEPTIN2, SERPINB2, SERPINB8, SERPINB9, SERPINF1, SERPINF2, SERPING1, SERPINI1, SERTAD3, SETD9, SFRP5, SGCB, SGCD, SGCE, SGIP1, SGSM1, SH2B2, SH2D1A, SH2D1B, SH3PXD2A, SH3PXD2B, SH3RF3, SH3TC1, SH3TC2, SHCBP1, SHISA5, SHLD3, SHMT1, SHROOM1, SHROOM4, SHTN1, SIAH2, SIDT2, SIGLEC1, SIGLEC10, SIGLEC12, SIGLEC14, SIGLEC16, SIGLEC6, SIGLEC7, SIGLEC8, SIGLEC9, SIPA1, SIPA1L2, SIRAL2, SIRT6, SKAP2, SKIL, SLAMF1, SLAMF8, SLC10A5, SLC12A3, SLC12A7, SLC14A1, SLC15A3, SLC16A14, SLC16A4, SLC18A2, SLC1A5, SLC1A7, SLC22A1, SLC22A16, SLC22A23, SLC22A4, SLC25A29, SLC26A8, SLC28A3, SLC29A1, SLC2A14, SLC2A3, SLC2A5, SLC2A6, SLC30A4, SLC31A1, SLC35A1, SLC35E3, SLC38A11, SLC38A5, SLC39A3, SLC45A3, SLC46A1, SLC48A1, SLC49A3, SLC4A1, SLC4A10, SLC4A4, SLC5A2, SLC60A1, SLC67A1, SLC68A1, SLC6A12, SLC6A19, SLC6A9, SLC71A2, SLC75A1, SLC7A11, SLC7A5, SLC7A8, SLFN14, SLITRK5, SMAD1, SMAD6, SMAP2, SMARCB1, SMC1A, SMCO4, SMG5, SMIM1, SMIM3, SMIM5, SMOX, SMPD2, SMPD3, SMPDL3A, SMTN, SNCA, SNED1, SNN, SNRPG, SNTG2, SNX21, SNX25, SNX4, SOBP, SOCS3, SOFU1, SORBS2, SORCS3, SOX13, SOX5, SPACA6, SPAG1, SPAG17, SPATA18, SPATA20, SPATA33, SPATA6L, SPATS2L, SPHK1, SPIB, SPINT1, SPMIP8, SPNS3, SPON1, SPON2, SPP1, SPRY1, SPRY3, SPTB, SPTBN5, SPTLC3, SPTSSB, SQLE, SRC, SRGAP2, SS18L2, SSBP3, ST14, ST18, ST3GAL6, ST6GALNAC1, ST6GALNAC2, ST6GALNAC4, STAB1, STAP1, STARD10, STEAP3, STON2, STOX1, STRADB, STS, STT3B, STXBP4, SULF2, SULT1A1, SULT1A2, SUOX, SUPT3H, SYCP2, SYCP2L, SYDE2, SYK, SYN3, SYNM, SYNPO, SYNPO2, SYT17, TACC3, TAF6L, TAF7, TAF9, TAF9B, TAFA1, TAFA2, TAGLN, TAMALIN, TAS1R3, TAS2R43, TBC1D12, TBC1D30, TBC1D4, TBKBP1, TBXA2R, TCAP, TCEAL4, TCF4, TCL1A, TCN1, TCN2, TDRD9, TDRP, TECPR1, TEK, TEKTIP1, TENM4, TET1, TEX30, TFCP2L1, TFPI, TFR2, TG, TGM3, THAP2, THAP9, THBS1, THEM6, THEMIS2, THNSL2, THOC6, THSD7A, TIFA, TIFAB, TIMP1, TJP2, TLCD2, TLR2, TMA7, TMC4, TMEM120A, TMEM121B, TMEM126A, TMEM126B, TMEM143, TMEM156, TMEM164, TMEM169, TMEM176A, TMEM176B, TMEM177, TMEM200A, TMEM204, TMEM231, TMEM272, TMEM38A, TMEM45B, TMEM50B, TMEM51, TMEM79, TMEM9, TMEM98, TMIGD2, TMOD1, TMPRSS3, TMPRSS9, TMSB4Y, TMTC1, TMUB1, TNF, TNFAIP2, TNFAIP3, TNFRSF13B, TNFRSF21, TNFSF15, TNIP3, TNNT1, TNS1, TNS3, TOM1, TOMM34, TOP1MT, TOP2A, TOX, TP53I11, TPM1, TPPP3, TPST1, TRABD, TRAK2, TRAPPC2B, TRAPPC3L, TRIM40, TRIM45, TRIM58, TRIM59, TRIM6, TRIM64B, TRIM66, TRIM7, TRIM9, TRNP1, TRPC3, TRPC6, TRPM6, TSC22D3, TSHZ2, TSPAN5, TSPEAR, TSPYL5, TTC16, TTC24, TTC28, TTC33, TTC34, TTC9, TTLL4, TTLL7, TUBB6, TXLNG, TXNDC16, TXNRD2, U2AF1, UAP1L1, UBA1, UBASH3A, UBXN6, ULK4, UNC45B, UNC93B1, UPB1, UPF3A, USP10, USP9Y, UTS2, UTY, UVSSA, VANGL1, VASH1, VBP1, VENTX, VEPH1, VIM, VIPR1, VIPR2, VNN1, VRK1, VSIG10, VSIG4, VSTM1, VWA5A, VWCE, WASF3, WASHC1, WDR17, WDR41, WDR76, WDR81, WFIKKN1, WHRN, WIPI1, WLS, WNT5B, WWC2, WWP1, XAB2, XCL1, XCL2, XK, XKR9, XRCC2, XXYLT1, XYLB, YEATS4, ZBED8, ZBTB32, ZBTB42, ZBTB47, ZC3H12A, ZC3HAV1L, ZCCHC10, ZFP28, ZFP57, ZFX, ZFY, ZGRF1, ZMAT4, ZMYND15, ZNF100, ZNF107, ZNF132, ZNF135, ZNF138, ZNF14, ZNF154, ZNF155, ZNF16, ZNF19, ZNF208, ZNF213, ZNF229, ZNF253, ZNF256, ZNF257, ZNF300, ZNF334, ZNF33B, ZNF34, ZNF354A, ZNF366, ZNF396, ZNF418, ZNF429, ZNF442, ZNF461, ZNF469, ZNF470, ZNF471, ZNF486, ZNF502, ZNF506, ZNF525, ZNF532, ZNF548, ZNF557, ZNF582, ZNF600, ZNF606, ZNF607, ZNF610, ZNF626, ZNF641, ZNF658, ZNF66, ZNF665, ZNF667, ZNF677, ZNF681, ZNF683, ZNF703, ZNF71, ZNF710, ZNF714, ZNF727, ZNF737, ZNF749, ZNF761, ZNF763, ZNF774, ZNF787, ZNF80, ZNF804A, ZNF814, ZNF823, ZNF827, ZNF835, ZNF85, ZNF860, ZNF90, ZNG1B, ZNG1C, ZNG1E, ZNG1F, ZNHIT3, ZNRF2, ZRSR2, ZSCAN18, ZSCAN23, ZSWIM5
Column: 41598_2020_62801_MOESM7_ESM.xlsx-Hgb_counts_removed-GeneId
Caption: C1 and C2 with RZG and Globin-Zero, respectively (Supplementary Fig. S4 and Supplementary Table **S6**)  Supplementary Table S6

Paper: PMC7156519 (part 1 of 5)
